Paper: PMC9309637
Gene lists read by software from the paper's tables and supplementary files (Rummagene). Names were converted to human gene symbols, whatever the organism studied; row order is not kept.

Column: CTM2-12-e974-s005.xlsx-All_Genes-Unnamed_0; CTM2-12-e974-s005.xlsx-Protein_Coding_Genes-Unnamed_0; CTM2-12-e974-s005.xlsx-Female_Protein_Coding_Genes-Unnamed_0; CTM2-12-e974-s005.xlsx-Male_Protein_Coding_Genes-Unnamed_0; CTM2-12-e974-s005.xlsx-Black_Protein_Coding_Genes-Unnamed_0; and 6 more
Caption: with disease‐causing variants environment with the findable, accessible, intelligent and reproducible approach (Additional file **4**)  Supplementary Material 4: AF analysis – gene expression data  Click here for additional data file
Genes (20): PPBP, PRKAR1B, PDE4D, SELP, CYP4F2, KCNJ2, PF4, KCNE3, KCNH2, SCN1B, MYBPC3, KCNQ1, ACE, ABCC9, VKORC1, CFAP20, ATF7, NUP155, MYL4, KCNE1

Column: CTM2-12-e974-s004.xlsx-Complete_Gene_List-ENSG_ID; CTM2-12-e974-s004.xlsx-Complete_Gene_List-Gene_Name
Caption: genes together and found 71 genes related to AF and relative diseases (Additional file **3**)  Supplementary Material 3: Detailed genes list  Click here for additional data file
Genes (56): MYBPC3, NPPA, NKX2-5, VKORC1, PDE4D, SCN4B, ZFHX3, VWF, AGT, SCN3B, KCNA5, CYP4F2, SELP, KCNE5, RYR2, PPBP, KCNH2, ANK2, SCN1B, PF4, KCNJ2, PLAT, F2, CST8, MYL7, HPN, GJA5, TNNI3K, ADRB1, AGTR1, KCNE1, SLN, LAMA4, KCNE2, KCNE3, IRX4, NKX2-6, TBX5, GATA4, ABCC9, PRKAR1B, PITX2, GATA5, GATA6, MYL4, HCN4, SCN5A, ACE, CFAP20, SCN2B, KCNQ1, NPPB, NUP155, F10, GJA1, ATF7
